Gene lists read by software from the paper's tables and supplementary files (Rummagene). Names were converted to human gene symbols, whatever the organism studied; row order is not kept.

Genes (5): POMGNT1, KIDINS220, POMT2, ARID1A, CRADD
Column: 40246_2023_Article_464.nxml--Gene
Caption: Two siblings of Finnish origin, presenting with macrocephaly (Table **1**)  Novel mutations in genes associated with hydrocephalus and confirmation of CRADD mutationARID1ACRADDKIDINS220POMGNT1POMT2

Paper: PMC9979489
